Paper: PMC6559347 (part 2 of 2)
Gene lists read by software from the paper's tables and supplementary files (Rummagene). Names were converted to human gene symbols, whatever the organism studied; row order is not kept.

Column: NIHMS1527182-supplement-3.xlsx-sEV_Unique-Symbol
Caption: sEVs and 40 proteins were solely present in DNPs (Figure 2A; Tables S1 and **S2**)
Genes (322): ABCA1, ABCC3, ABCF2, ACP3, ADGRG1, AHCTF1, ANAPC5, ANAPC7, ANKH, ANXA11, ANXA2, ANXA3, ANXA4, ANXA7, AP3M1, ARAP1, ARF6, ATG9A, ATP1B1, ATP1B3, ATP2B4, ATP4A, ATR, BCAM, BCAP31, BLVRB, BRIX1, BUD23, CAPN7, CARHSP1, CCZ1B, CD151, CD276, CD55, CD59, CD82, CD99, CDCP1, CDK1, CDK5, CDYL, CEMIP2, CHKA, CHMP2A, CHMP4B, CHMP5, CIB1, CLDN7, CLDND1, CLN3, CLPP, CLRN3, COG4, CORO7, CPD, CPSF3, CSDE1, CSK, CSNK1A1, CTNND1, CTSZ, CXADR, CYP2S1, DAG1, DAGLB, DDAH1, DDAH2, DDR1, DDX18, DDX27, DIP2B, DLG1, DMD, DNAAF5, DNAJC5, DOCK9, DPP4, DTX2, DYNLRB1, DYNLT3, EFNB2, EHD4, EIF4E2, EIF4G2, ELP2, EPB41L1, EPHB1, EPHB2, EPHB3, EPHB4, EPS8L3, ETFB, EXOC2, EXOC5, EXOC7, F3, FAM234A, FAM3C, FANCI, FARP1, FARP2, FBXL8, FBXO4, FLOT1, FN3K, GALNT2, GALNT7, GATD3, GCNT3, GFM1, GIPC1, GNA11, GNA13, GNAI2, GNAI3, GNB1, GNB1L, GNG12, GOLIM4, GTF3C5, GYS1, HDAC3, HNRNPA1, HNRNPM, HS3ST1, IMPA2, INTS3, INTS5, IST1, ITGA3, ITGAV, ITGB5, ITGB6, KBTBD4, KIRREL1, KRTCAP3, LENG8, LGR5, LRCH1, LRRC1, LSS, LYN, M6PR, MACC1, MAGOH, MAP2K1, MAP2K3, MAP4K3, MARS2, MARVELD3, METTL1, MFGE8, MGAM2, MID1, MINK1, MITD1, MLEC, MOGS, MPZL1, MRE11, MROH1, MST1R, MTHFR, MTOR, MTX2, MVB12A, MVB12B, MYBBP1A, MYO1B, MYO1C, MYO1E, MYOF, NAA35, NAA50, NBEAL1, NDUFV1, NECTIN2, NECTIN3, NEDD4L, NHP2, NIP7, NOL6, NPTN, NRAS, NT5C, NVL, OAS3, OCLN, OGA, PAK1IP1, PBLD, PCDH1, PEBP1, PHKA1, PHKB, PIK3R4, PLCD1, PLPP2, PLSCR3, PLXNA2, PNKP, PPP6R1, PRPF6, PRPS1, PRSS8, PSEN1, PTPN12, PUM3, RAD9A, RALA, RALB, RANBP10, RANBP9, RAP1A, RAP2B, RAP2C, RASA1, RCOR1, RFC3, RFC4, RFK, RHBDF1, RNASEH2C, RNF13, RNF213, RPL13A, RPL15, RPL18, RPL26, RPL28, RPL34, RPL37A, RPP14, RPS15, RPS19, RRAS, SCAMP1, SCAMP2, SCAMP4, SCARB1, SCARB2, SCRIB, SERINC1, SERINC3, SH3GL1, SHC1, SLC12A7, SLC16A1, SLC19A1, SLC26A6, SLC29A1, SLC29A2, SLC31A1, SLC35B2, SLC38A1, SLC38A2, SLC38A5, SLC5A6, SLC6A6, SLC7A1, SLC7A5, SMC6, SMG1, SNRNP70, SNTB1, SNX27, SNX33, SPINT2, SRP54, ST13, STAMBP, STAP2, STAT3, STRN3, TBC1D10B, TEP1, THYN1, TIA1, TM9SF1, TM9SF2, TM9SF3, TM9SF4, TMBIM1, TMC6, TMED10, TMED2, TMED4, TMEM165, TMEM176B, TMEM63A, TMEM87A, TMPRSS4, TRA2B, TRIP13, TSG101, TSLIG3B, TSPAN15, TSPAN5, TST, TUBGCP2, TXNIP, TYMP, UAP1, UBE2N, UBE2Z, UBE4B, UNCX, USH1C, USP19, UTP15, VAMP3, VAV3, VPS25, VPS28, VPS37B, VPS50, VTA1, WDR6, XAB2, YIPF6, ZDHHC20, ZDHHC5

Column: NIHMS1527182-supplement-3.xlsx-Proteins_Common_to_Both-Symbol
Caption: sEVs and 40 proteins were solely present in DNPs (Figure 2A; Tables S1 and **S2**)
Genes (1728): A2M, AACS, AAMP, AAR2, AARS1, ABCE1, ABCF1, ABHD10, ABHD14B, ABI1, ABR, ABRAXAS2, ACAA1, ACAA2, ACACA, ACADVL, ACAP2, ACAT1, ACAT2, ACBD3, ACLY, ACO1, ACO2, ACOT11, ACOT13, ACOT2, ACOT7, ACP1, ACSL5, ACSS2, ACTB, ACTBL2, ACTC1, ACTL6A, ACTN1, ACTN4, ACTR10, ACTR1A, ACTR1B, ACTR2, ACTR3, ACY1, ADAM10, ADAM15, ADAM17, ADAM9, ADD1, ADD3, ADH1C, ADH5, ADK, ADSL, ADSS2, AFDN, AGMAT, AGO1, AGO2, AGO3, AGR2, AGRN, AHCY, AHCYL1, AHNAK, AHSA1, AIFM1, AIMP1, AIMP2, AIP, AK1, AKR1A1, AKR1C1, AKR1C3, AKR7A2, AKR7A3, ALAD, ALDH16A1, ALDH18A1, ALDH1A1, ALDH1B1, ALDH2, ALDH3A1, ALDH7A1, ALDH9A1, ALDOA, ALDOC, AMACR, AMPD2, ANAPC1, ANAPC4, ANK3, ANKFY1, ANKRD17, ANKRD28, AP1B1, AP1G1, AP1G2, AP1M1, AP1M2, AP1S1, AP2A1, AP2A2, AP2B1, AP2M1, AP2S1, AP3B1, AP3D1, AP3S1, APAF1, APEH, APEX1, API5, APIP, APOE, APP, APRT, AQR, ARCN1, ARF1, ARF4, ARF5, ARFGEF2, ARFIP1, ARHGAP1, ARHGAP17, ARHGDIA, ARHGEF1, ARID1A, ARIH1, ARIH2, ARL1, ARL6IP5, ARL8A, ARMC8, ARPC1A, ARPC1B, ARPC2, ARPC3, ARPC4, ARPC5, ARRB1, ARRDC1, ASB9, ASH2L, ASL, ASNS, ASS1, ATE1, ATG5, ATG7, ATIC, ATL2, ATL3, ATP1A1, ATP5F1A, ATP5F1B, ATP6AP1, ATP6AP2, ATP6V1A, ATP6V1B2, ATP6V1G1, ATP6V1H, ATXN10, AVEN, B2M, B3GAT3, B3GNT3, B3GNT5, B4GALT1, B4GALT4, BABAM1, BABAM2, BAG6, BANF1, BCAS2, BCCIP, BDH2, BIRC6, BLMH, BLVRA, BMP4, BOLA2, BRCC3, BROX, BSG, BUB3, BZW1, BZW2, C1R, C3, C4A, CA12, CACYBP, CAD, CALM1, CALR, CAMK2D, CAMK2G, CAND1, CANT1, CAP1, CAPG, CAPN1, CAPN2, CAPN5, CAPNS1, CAPRIN1, CAPZA1, CAPZA2, CAPZB, CARM1, CARMIL1, CARS1, CARS2, CASK, CASP6, CBR1, CBS, CBX3, CBX5, CC2D1A, CCAR1, CCAR2, CCNK, CCT2, CCT3, CCT4, CCT5, CCT6A, CCT7, CCT8, CD44, CD46, CD63, CD81, CD9, CDC16, CDC27, CDC37, CDC42, CDH17, CDHR1, CDK5RAP3, CDK7, CEACAM1, CEACAM5, CEACAM6, CEMIP, CFL1, CHAF1B, CHD4, CHERP, CHM, CIAO1, CKAP5, CKMT1A, CLDN1, CLDN3, CLDN4, CLIC1, CLIC4, CLNS1A, CLSTN1, CLSTN2, CLSTN3, CLTA, CLTC, CLU, CMAS, CMPK1, CMTR1, CNBP, CNDP2, CNOT1, CNOT10, CNOT11, CNOT7, CNOT9, CNP, COCH, COG1, COG2, COG3, COG6, COMT, COPA, COPB1, COPB2, COPE, COPG1, COPG2, COPS2, COPS3, COPS4, COPS5, COPS6, COPS7A, COPS7B, COPS8, CORO1A, CORO1B, CORO1C, CP, CPNE1, CPNE3, CPOX, CPPED1, CPSF1, CPSF2, CPSF6, CPSF7, CRYL1, CRYZ, CS, CSE1L, CST3, CSTB, CSTF1, CSTF3, CTBP1, CTBP2, CTH, CTNNA1, CTNNB1, CTPS1, CTPS2, CTSA, CTSC, CTSD, CTSF, CTSH, CTSS, CTSV, CUL1, CUL2, CUL3, CUL4A, CUL4B, CYFIP1, CYRIB, DARS1, DAZAP1, DBNL, DCAF7, DCK, DCPS, DCTD, DCTN1, DCTN4, DCTPP1, DCXR, DDB1, DDB2, DDC, DDX1, DDX17, DDX19A, DDX21, DDX23, DDX39A, DDX39B, DDX3X, DDX46, DDX5, DDX6, DEK, DENND4C, DENR, DERA, DHRS11, DHX15, DHX16, DHX29, DHX36, DHX57, DHX8, DHX9, DIAPH1, DIAPH2, DIDO1, DIS3, DKC1, DLD, DLST, DNAAF10, DNAJA1, DNAJA2, DNAJA4, DNAJB1, DNAJB11, DNAJC10, DNAJC13, DNAJC3, DNASE1, DNASE1L1, DNM1L, DNM2, DNPEP, DNPH1, DOCK7, DPEP1, DPP3, DPP7, DPP9, DPY30, DPYSL2, DRG1, DSG2, DSP, DSTN, DTD1, DUSP23, DYNC1H1, DYNC1I2, DYNC1LI1, DYNC1LI2, DYNLL1, DYNLT1, ECH1, ECHDC1, ECHS1, ECM1, ECPAS, EDC4, EEA1, EEF1A1, EEF1B2, EEF1D, EEF1E1, EEF1G, EEF2, EEFSEC, EEIG1, EFNB1, EFTUD2, EGFR, EHD1, EIF1AX, EIF2A, EIF2B1, EIF2B2, EIF2B3, EIF2B4, EIF2B5, EIF2S1, EIF2S2, EIF2S3, EIF3A, EIF3B, EIF3C, EIF3D, EIF3E, EIF3F, EIF3H, EIF3I, EIF3K, EIF3L, EIF3M, EIF4A1, EIF4A2, EIF4A3, EIF4E, EIF4G1, EIF5, EIF5A, EIF5B, EIF6, EIPR1, ELAC2, ELAVL1, ELOB, ELOC, ELP1, ELP3, ELP4, ELP6, EMG1, EML3, EML4, ENGASE, ENO1, ENOSF1, ENTPD5, EPB41L2, EPCAM, EPHA2, EPHX2, EPM2AIP1, EPPK1, EPRS1, EPS8L2, ERH, ERO1A, ERP44, ESD, ESRP1, ESYT1, ETF1, ETFA, ETHE1, EXOC4, EXOSC2, EXOSC3, EXOSC4, EXOSC5, EXOSC6, EXOSC7, EXOSC8, EXOSC9, EXT1, EXT2, EZR, F11R, F2, F5, F8A1, FABP1, FAHD1, FAM120A, FAM91A1, FARSA, FARSB, FASN, FAT1, FBL, FBP1, FBXL18, FBXO21, FBXO7, FCGBP, FCGRT, FCSK, FDPS, FEN1, FERMT1, FGFBP1, FGL2, FH, FKBP4, FLAD1, FLII, FLNA, FLNB, FN1, FNTA, FOCAD, FRAS1, FRYL, FTH1, FTL, FTO, FUBP1, FUCA2, G3BP1, G3BP2, G6PD, GAA, GAK, GALC, GALE, GALK1, GALK2, GALM, GALNT4, GALNT6, GANAB, GAPDH, GAPVD1, GART, GAS6, GBA1, GC, GCLC, GCLM, GCN1, GDA, GDF15, GDI2, GEMIN5, GET4, GFPT1, GFUS, GGH, GIT1, GK, GLA, GLB1, GLCE, GLG1, GLO1, GLT8D1, GLUD1, GLUL, GLYR1, GMDS, GMFB, GMPPA, GMPPB, GMPR2, GMPS, GNAS, GNB2, GNE, GNL1, GNPDA1, GNPNAT1, GNPTG, GOLPH3, GORASP2, GOT2, GPA33, GPHN, GPI, GPS1, GPX1, GPX2, GPX4, GRB2, GRHPR, GRK2, GRN, GRWD1, GSK3A, GSK3B, GSN, GSPT1, GSPT2, GSR, GSS, GSTP1, GTF3C4, GUSB, H1-2, H1-5, H2AC18, H2AC6, H2AX, H2AZ2, H2BC14, H2BC17, H3C15, H4C1, HADH, HARS1, HAT1, HBA1, HBG1, HCFC1, HDAC1, HDAC2, HDLBP, HEATR1, HEATR5A, HEATR5B, HEBP1, HELZ2, HEPH, HEXA, HEXB, HIBADH, HIBCH, HINT1, HIP1R, HK1, HK2, HLA-A, HMGA1, HMGB1, HMGCL, HMGCS1, HMGCS2, HNRNPA3, HNRNPAB, HNRNPC, HNRNPD, HNRNPDL, HNRNPF, HNRNPH1, HNRNPK, HNRNPL, HNRNPR, HNRNPU, HNRNPUL1, HNRNPUL2, HOOK3, HPDL, HPRT1, HS6ST2, HSD17B10, HSD17B4, HSD17B8, HSP90AA1, HSP90AB1, HSP90B1, HSPA14, HSPA1A, HSPA1L, HSPA2, HSPA4, HSPA5, HSPA8, HSPA9, HSPBP1, HSPD1, HSPE1, HSPG2, HSPH1, HTATIP2, HTRA1, HTT, HUWE1, HYOU1, IAH1, IARS1, IARS2, IDE, IDH1, IDH2, IDI1, IFI30, IGFBP3, IGFBP4, IGSF8, IHH, ILF2, ILF3, ILKAP, IMPDH1, IMPDH2, INF2, INPP1, INPP4B, INPP5D, INTS13, INTS14, INTS2, IPO11, IPO4, IPO5, IPO7, IPO9, IQGAP1, IQGAP3, IRF3, ISOC2, ITCH, ITGA2, ITGA6, ITGB1, ITGB4, ITM2B, ITPA, JAG1, JUP, KARS1, KCNAB2, KDM1A, KHDRBS1, KHK, KHSRP, KIF11, KIF23, KIF3A, KIF5B, KIFC1, KL, KLC1, KLC4, KLK10, KNTC1, KPNA1, KPNA2, KPNA3, KPNA4, KPNA6, KPNB1, KRT1, KRT10, KRT14, KRT16, KRT18, KRT19, KRT2, KRT5, KRT8, KRT9, KTN1, LAMA2, LAMA3, LAMA5, LAMB1, LAMB3, LAMC1, LAMC2, LAMP1, LAMTOR3, LANCL1, LANCL2, LAP3, LARS1, LCP1, LDHA, LDHB, LDLR, LFNG, LGALS3, LGALS3BP, LGALS4, LGMN, LIG1, LIN7C, LIPA, LIPG, LLGL2, LMNA, LNPEP, LONP1, LPP, LRBA, LRP1, LRP5, LRP6, LRPPRC, LRRC47, LSR, LTA4H, LTBP1, LTBP4, LTF, LUC7L2, LY75, LYPLA1, LYPLA2, MACF1, MACROH2A1, MAN1B1, MAN2C1, MANBA, MAP1S, MAPK1, MAPK13, MAPK3, MAT2A, MAT2B, MATR3, MAVS, MBTPS1, MCAT, MCM2, MCM3, MCM4, MCM5, MCM6, MCM7, MCMBP, MCTS1, MDH1, MDH2, MDK, ME1, ME2, MEAK7, MED14, MED23, MED24, MELTF, MEMO1, MEP1A, MET, METAP2, MFAP2, MGAT5, MIF, MIOS, MLKL, MME, MMP11, MMP15, MMS19, MOB1A, MOB4, MON1B, MOV10, MPI, MPST, MRI1, MRTO4, MSH2, MSH6, MTA1, MTA2, MTAP, MTHFD1, MTMR12, MTREX, MUC13, MVD, MVP, MYH11, MYH14, MYH9, MYL12B, MYL6, MYO18A, MYO1D, MYO5B, MYO6, NAA10, NAA15, NAA16, NAA25, NACA, NADSYN1, NAE1, NAGK, NAGLU, NAMPT, NANS, NAP1L1, NAP1L4, NAPA, NAPRT, NARS1, NAT10, NAXD, NAXE, NBEAL2, NCBP1, NCKAP1, NCOA5, NCSTN, NDRG1, NEK9, NELFB, NELFCD, NEU1, NFKB1, NHEJ1, NHLRC2, NHLRC3, NIBAN2, NIF3L1, NIT1, NIT2, NME1, NME2, NMT1, NOL11, NONO, NOP2, NOP56, NOP58, NOTCH1, NPEPL1, NPEPPS, NPLOC4, NPM1, NPM3, NPNT, NQO1, NRBP1, NRDC, NRP2, NSF, NSFL1C, NSUN2, NSUN5, NT5C2, NT5E, NUCLEOLIN, NUDCD1, NUDT16L1, NUDT21, NUDT4, NUDT5, NUMA1, NUP107, NUP133, NUP155, NUP160, NUP188, NUP205, NUP214, NUP37, NUP43, NUP54, NUP85, NUP88, NUP93, NUP98, NXF1, ODR4, OGT, OLA1, OLFM4, OPA1, OPLAH, OSBP, OSGEP, OTUB1, OXSM, OXSR1, P4HB, PA2G4, PAAF1, PABPC1, PABPC4, PAFAH1B1, PAFAH1B2, PAFAH1B3, PAICS, PAIP1, PAK1, PALD1, PAPOLA, PAPSS1, PAPSS2, PARK7, PARP1, PARP4, PAXX, PBDC1, PCBD1, PCBP1, PCBP2, PCCA, PCCB, PCID2, PCK2, PCMT1, PCNA, PCSK5, PCSK6, PCSK9, PCYOX1, PCYT2, PDCD4, PDCD6, PDCD6IP, PDE12, PDIA3, PDIA4, PDIA6, PDLIM1, PDS5A, PDS5B, PDXK, PELP1, PEPD, PFAS, PFDN2, PFDN4, PFDN5, PFKL, PFKM, PFKP, PFN1, PGAM1, PGD, PGK1, PGLS, PGM2, PGM2L1, PGM3, PGM5, PGP, PGPEP1, PHGDH, PIK3R1, PIR, PITHD1, PKM, PKP2, PKP3, PLAA, PLAUR, PLBD1, PLCB3, PLCD3, PLCG1, PLEC, PLOD1, PLOD3, PLP2, PLS1, PLSCR1, PLTP, PLXNB1, PLXNB2, PM20D2, PMM2, PMPCA, PNP, POLA1, POLA2, POLB, POLD1, POLD2, POLR1A, POLR1B, POLR1C, POLR2A, POLR2B, POLR2C, POLR2E, POLR2G, POLR2H, POLR3A, POLR3B, POLR3C, POP1, POR, POTEE, POTEJ, PPA1, PPA2, PPAT, PPIA, PPIB, PPIH, PPM1B, PPM1F, PPM1G, PPME1, PPP1CA, PPP1CB, PPP1R12A, PPP1R7, PPP2CA, PPP2R1A, PPP2R2A, PPP2R5A, PPP2R5D, PPP3CA, PPP4C, PPP4R3A, PPP5C, PPP6C, PPP6R3, PPT1, PRDX1, PRDX2, PRDX4, PRDX5, PRDX6, PREP, PRKAA1, PRKAG1, PRKAR2A, PRKCSH, PRKDC, PRMT1, PRMT3, PRMT5, PROM1, PRP4K, PRPF19, PRPF4, PRPF40A, PRPF8, PRPS2, PRPSAP1, PRPSAP2, PRSS22, PRSS23, PSAP, PSAT1, PSMA1, PSMA2, PSMA3, PSMA4, PSMA5, PSMA6, PSMA7, PSMB1, PSMB10, PSMB2, PSMB3, PSMB4, PSMB5, PSMB6, PSMB7, PSMB8, PSMB9, PSMC1, PSMC2, PSMC3, PSMC4, PSMC5, PSMC6, PSMD1, PSMD11, PSMD12, PSMD13, PSMD14, PSMD2, PSMD3, PSMD4, PSMD5, PSMD6, PSMD7, PSMD8, PSMD9, PSME1, PSME2, PSME3, PSME4, PSMG2, PSMG3, PSPC1, PTBP1, PTER, PTGES3, PTGFRN, PTK7, PTPA, PTPN1, PTPN11, PTPN23, PTPN6, PTPRA, PTPRF, PTPRK, PUM2, PURA, PURB, PUS1, PUS7, PVR, PYCR1, PYCR3, PYGB, PYGL, PYGM, QDPR, QNG1, QPCT, QSOX1, QSOX2, QTRT1, QTRT2, RAB10, RAB11B, RAB14, RAB1A, RAB1B, RAB21, RAB25, RAB2A, RAB35, RAB3GAP1, RAB4A, RAB5A, RAB5B, RAB5C, RAB6A, RAB7A, RAB8A, RABGAP1, RABGGTA, RAC1, RACK1, RAD21, RAD50, RAE1, RALGAPB, RALY, RAN, RANBP1, RANBP2, RANBP6, RANGAP1, RAP1B, RAP1GDS1, RARS1, RB1, RBBP4, RBBP5, RBBP7, RBM25, RBM39, RCC1, RCC2, RECQL, RELA, REPIN1, RFLNA, RHEB, RHOA, RHOB, RHOG, RIOX2, RNH1, RNMT, RNPEP, RO60, RPA1, RPA2, RPA3, RPIA, RPL10, RPL10A, RPL11, RPL12, RPL13, RPL14, RPL17, RPL18A, RPL19, RPL21, RPL22, RPL23, RPL27, RPL27A, RPL3, RPL30, RPL31, RPL35A, RPL38, RPL4, RPL5, RPL6, RPL7, RPL7A, RPL8, RPL9, RPLP0, RPLP1, RPLP2, RPP30, RPP40, RPRD1B, RPS10, RPS11, RPS12, RPS13, RPS14, RPS15A, RPS16, RPS17, RPS18, RPS2, RPS20, RPS23, RPS24, RPS25, RPS26, RPS27, RPS27A, RPS3, RPS3A, RPS4X, RPS5, RPS6, RPS6KA1, RPS6KA3, RPS7, RPS8, RPS9, RPSA, RRAGC, RRBP1, RRM1, RRM2, RRP9, RTCA, RTCB, RTKN, RTN3, RTN4, RTRAF, RUVBL1, RUVBL2, S100A10, S100A11, S100A4, S100A6, SAE1, SAFB, SAR1A, SAR1B, SART3, SATB1, SBDS, SCAMP3, SCFD1, SCLY, SCYL1, SCYL2, SDC1, SDC4, SDCBP, SDCBP2, SDF2, SDF4, SDHA, SEC13, SEC16A, SEC23A, SEC23B, SEC23IP, SEC24A, SEC24B, SEC24C, SEC24D, SEC31A, SEH1L, SELENBP1, SEMA3A, SEPHS1, SEPTIN10, SEPTIN11, SEPTIN6, SEPTIN7, SEPTIN8, SEPTIN9, SERINC5, SERPINB1, SERPINB5, SERPINB6, SERPINE2, SERPINH1, SET, SETD3, SF3A1, SF3A2, SF3A3, SF3B1, SF3B2, SF3B3, SF3B4, SF3B5, SF3B6, SFN, SFPQ, SGTA, SHMT1, SHMT2, SHOC2, SKIC2, SKIC3, SKIC8, SKP1, SLC12A2, SLC1A4, SLC1A5, SLC25A6, SLC2A1, SLC39A10, SLC39A14, SLC3A2, SLC44A1, SLC44A2, SMARCA5, SMARCB1, SMARCC1, SMARCC2, SMARCD2, SMARCE1, SMC1A, SMC2, SMC3, SMC4, SMC5, SMCHD1, SMOC1, SMPDL3B, SMS, SMU1, SMYD5, SND1, SNRNP200, SNRNP40, SNRPA1, SNRPD1, SNRPD2, SNRPD3, SNRPE, SNRPN, SNU13, SNX6, SNX8, SNX9, SORD, SPATS2L, SPINT1, SPR, SPTAN1, SPTBN1, SPTBN2, SRC, SRI, SRM, SRP14, SRP68, SRP72, SRPK1, SRPX2, SRRT, SRSF1, SRSF3, SRSF7, SSB, SSRP1, ST14, ST3GAL4, ST6GAL1, STAG1, STAG2, STARD10, STAT1, STC2, STIP1, STK24, STRAP, STRBP, STRN, STXBP2, STXBP3, SUB1, SUCLG1, SUCLG2, SUGT1, SULT2B1, SUPT16H, SUPT5H, SUPT6H, SWAP70, SYK, SYMPK, SYNCRIP, SYNE2, SYNGR2, SYPL1, TAGLN2, TALDO1, TARS1, TBC1D24, TBC1D4, TBCB, TBCD, TBL1XR1, TCP1, TES, TFRC, TGFB1, TGFBI, THAP12, THBS1, THOC1, THOC2, THOC3, THOC5, THOC6, THOP1, THRAP3, THUMPD1, TIAL1, TIMM50, TINAGL1, TIPRL, TJP2, TK1, TKFC, TKT, TLN1, TLN2, TNPO1, TNPO2, TNPO3, TOMM70, TOP1, TOP2A, TOP2B, TOR1B, TOR2A, TP53RK, TPI1, TPM3, TPM4, TPMT, TPP1, TPP2, TPR, TPRKB, TPT1, TRABD2A, TRAP1, TRAPPC11, TRIM2, TRIM21, TRIM25, TRIM28, TRMT1, TRMT6, TRMT61A, TRNT1, TRRAP, TSKU, TSLIG3A, TSN, TSNAX, TSPAN14, TSPAN6, TSPAN8, TTC38, TTLL12, TTYH3, TUBA1B, TUBA1C, TUBA4A, TUBB, TUBB2B, TUBB3, TUBB4A, TUBB4B, TUBB6, TUBG1, TUFM, TWF2, TXN, TXNDC16, TXNDC17, TXNDC5, TXNL1, TXNRD1, U2AF2, U2SURP, UAP1L1, UBA1, UBA2, UBA3, UBA5, UBA6, UBE2D3, UBE2I, UBE2L3, UBE2M, UBE2O, UBE3A, UBE4A, UBR1, UBR4, UBXN1, UCHL3, UCHL5, UFL1, UFSP2, UGDH, UGGT1, UGP2, UMPS, UNC45A, UPF1, USO1, USP10, USP14, USP24, USP39, USP5, USP7, USP9X, UTP4, UXS1, UXT, VAC14, VAPA, VARS1, VASP, VAT1, VBP1, VCL, VCP, VIL1, VIPAS39, VIRMA, VPS13C, VPS26A, VPS29, VPS33B, VPS35, VPS36, VPS45, VPS4B, VPS51, VPS52, VPS53, VWA2, WARS1, WASF2, WASHC4, WASHC5, WDFY1, WDR1, WDR11, WDR12, WDR26, WDR33, WDR43, WDR5, WDR75, WDR77, WDR82, XPNPEP1, XPO1, XPO4, XPO5, XPO6, XPO7, XPOT, XRCC1, XRCC5, XRCC6, XRN2, XYLB, YARS1, YBX1, YES1, YWHAB, YWHAE, YWHAG, YWHAH, YWHAQ, YWHAZ, ZC3H15, ZFR, ZW10, ZYG11B, ZZEF1
